Paper: PMC7889271
Gene lists read by software from the paper's tables and supplementary files (Rummagene). Names were converted to human gene symbols, whatever the organism studied; row order is not kept.

Column: ZJOM_13_1879497.nxml--Primer_name
Genes (7): SOD1, TRAF3IP2, ALS2, ANG, SETX, SPG11, FUS
